Paper: PMC10932045
Source: Rummagene, which extracts columns of genes from supplementary tables. Genes are given as human symbols even where the study used another organism, and not in the table's order.

Column: ijms-25-02816.nxml-Table_1-Immune-Related_mRNA
Genes (17): NGF, JAK2, OAS1, PPP4C, FYN, CD8B, COLEC12, NPR3, BRAF, BPIFB1, XCR1, IL33, UBR1, GZMB, TG, RHOA, BPIFC
